Gene lists read by software from the paper's tables and supplementary files (Rummagene). Names were converted to human gene symbols, whatever the organism studied; row order is not kept.

Genes (14): PDE6B, POC1B, PROM1, RDH12, RDH5, RP1, RP1L1, RP2, RPGR, RS1, SNRNP200, TRPM1, USH2A, VPS13B
Column: mv-v28-203.nxml--Gene
Caption: (shown in bold) are illustrated in Table 1 and Table 2. Table 3 and **Table 4**  Phenotypic case characterization-continuedPDE6BPOC1BPROM1RDH12RDH5RP1RP1L1RP2RPGRRS1SNRNP200TRPM1USH2AVPS13B

Paper: PMC9514548
